Paper: PMC11941061
Source: Rummagene, which extracts columns of genes from supplementary tables. Genes are given as human symbols even where the study used another organism, and not in the table's order.

Column: cells-14-00406.nxml-Table_1-Gene
Genes (5): NTF3, CNTF, GDNF, NGF, BDNF

Column: cells-14-00406.nxml-Table_3-Histological_Parameters
Genes (6): GDNF, NTF3, ARTN, BDNF, NGF, CNTF

Column: cells-14-00406.nxml-Table_5-Functional_Outcome
Genes (7): NTF3, ARTN, NGF, CNTF, BDNF, GDNF, ROS1
